Paper: PMC10960460
Source: Rummagene, which extracts columns of genes from supplementary tables. Genes are given as human symbols even where the study used another organism, and not in the table's order.

Column: 40246_2024_Article_600.nxml-Table_2-Gene
Genes (13): ATP5F1A EPG5 IER3IP1 IFT54 LOXHD1 MLPH MPC1 PDE10A PER2 SETBP1 SLC14A1 SMAD2 TBXT
